Source: Rummagene, which extracts columns of genes from supplementary tables. Genes are given as human symbols even where the study used another organism, and not in the table's order.

Genes (19): COPS9, GLIPR1L2, GPR19, LINGO3, LRPAP1, MAD1L1, MAST3, PCDHGA4, PM20D1, PNMA8B, PRAME, RGS12, SCRIB, SOD3, STAM, TBC1D16, UCN3, VARS2, VWA7
Column: 41398_2019_548_MOESM4_ESM.xlsx-Supplementary_Table_3-Unnamed_6
Caption: used to identify possible DMRs across the genome associated with this trait. We identified **3**  Supplementary Table 3

Genes (41): ACAN, AMER3, ARHGEF3, B3GNT7, BAHCC1, BANP, BAZ1B, BIK, CCDC88B, CDC42BPB, CORT, CTNNBIP1, DENND2D, DNAJB6, EPCIP, FOXK1, HES3, HPSE2, JADE2, JAK1, LARS2, LPCAT1, M1AP, MLLT1, MRTFA, MUS81, NCDN, NIT2, NMUR1, PACS2, PHF14, PLTP, PRKD2, PSMD1, RAI1, SERINC2, SLC16A3, SLC49A3, TGFBRAP1, VAC14, VSIR
Column: 41398_2019_548_MOESM3_ESM.docx-0-Gene
Caption: EWAS meta-analysis study of depression symptomatology by Story et al.71 in our cohort replicated cg0701**2**  Supplementary Table 2

Genes (31): ACY3, ANKRD53, ARB2A, ATF6B, C1RL, CCDC88C, CLEC9A, COCH, DCBLD1, DDIT4, FSCN2, GDF2, GLIPR1L2, HLA-A, HLA-DPB1, HLA-DRB1, HMGA1, LIMD1, LMNB2, LRRC27, LUZP4, MAST3, NPY, PCDHGA4, PF4, SPATA6L, STAM, STMN1, TAGLN, VARS1, VARS2
Column: 41398_2019_548_MOESM5_ESM.xlsx-Supplementary_Table_4-Unnamed_6
Caption: the genome associated with this trait. We identified 30 DMRs from paired analysis and **4**  Supplementary Table 4

Paper: PMC6718679
